Paper: PMC11289449
Source: Rummagene, which extracts columns of genes from supplementary tables. Genes are given as human symbols even where the study used another organism, and not in the table's order.

Column: 41598_2024_68336_MOESM1_ESM.pdf-1-AR
Genes (7): CTBP1 FGF1 GSK3B KLK3 MYC NKX3-1 PIK3CA
